Paper: PMC4477006
Source: Rummagene, which extracts columns of genes from supplementary tables. Genes are given as human symbols even where the study used another organism, and not in the table's order.

Column: 40169_2015_Article_60.pdf-7-Ensembl_ID
Genes (19): EIF1AY HSFY2 BPY2C RBMY1A1 DAZ4 CDY2B PRY2 CDY2A HSFY1 DAZ3 PRY DAZ2 KDM5D BPY2B DDX3Y DAZ1 USP9Y BPY2 CDY1

Column: 40169_2015_Article_60.pdf-7-Gene_name_HGNC
Genes (20): CDY2A DAZ3 RPS4Y2 PRY2 DAZ2 CDY1 USP9Y DAZ4 BPY2C HSFY2 RBMY1A1 HSFY1 PRY CDY2B BPY2 BPY2B DDX3Y DAZ1 EIF1AY KDM5D
